Gene lists read by software from the paper's tables and supplementary files (Rummagene). Names were converted to human gene symbols, whatever the organism studied; row order is not kept.

Genes (7): CPED1, HDAC9, IGSF11, LSP1, PABPC1, SMG6, VPS13B
Column: abc6160.nxml--Nearestcandidategene
Caption: 10−8 with at least one trait (and up to six) (Figs. 1 and 2, **Table 1**)  Features of the nine chromosomal regions newly associated with face profile traits in the CANDELA sample.Candidate genes where the index SNP is intragenic are underlined. Association P values in bold are genome-wide significant (P ≤ 5 × 10−8). Rep., European meta-analysis; AFR, sub-Saharan African; EUR, European (from 1000 genomes); NAM, Native American (14); CAN, CANDELA. “# SNPs” refers to the total number of genome-wide significant SNPs in that chromosomal region (P value ≤ 5 × 10−8)Eyeposition1IGSF11STXBP5-AS1INTERGENIC (COBL)HDAC9CPED1, WNT16VPS13BPABPC1LSP1SMG6

Paper: PMC7864580
